Gene lists read by software from the paper's tables and supplementary files (Rummagene). Names were converted to human gene symbols, whatever the organism studied; row order is not kept.

Genes (7): ACAN GAPDH HPRT1 ICAM1 SDC2 XYLT1 XYLT2
Column: ijms-23-05045.nxml--Protein
Caption: USA. Afterwards, 2.5 µL of diluted (1:10) cDNA, 0.25 µL of each respectively primer-pair (**Table 1**)  Sequences and annealing-temperatures of the used quantitative real-time PCR primersACANα-SMAβ2MGAPDHHPRT1ICAM-1SDC2XT-IXT-II

Paper: PMC9100032
